Source: Rummagene, which extracts columns of genes from supplementary tables. Genes are given as human symbols even where the study used another organism, and not in the table's order.

Genes (8): GAST, MUC6, PSCA, CCKBR, CDX2, FUT2, MUC1, ABO
Column: OMCL2021-2216314.nxml--Gene
Caption: were included in the insomnia GWAS dataset and selected for the reverse causality analysis (**Table 2**)  Characteristics of the studied PUD-associated SNPs in both insomnia and PUD GWASSEFUT2PSCACCKBRMUC1MUC6GASTABOCDX2

Paper: PMC8487841
